Paper: PMC9377129
Gene lists read by software from the paper's tables and supplementary files (Rummagene). Names were converted to human gene symbols, whatever the organism studied; row order is not kept.

Column: 13073_2022_1101_MOESM1_ESM.xlsx-Sheet1-Table_S1_Genes_tested_on_GERMLINE_MSK-IMPACT_test
Caption: The patient cohort consisted of **1**  Additional file 1: Table S1. Genes tested on GERMLINE MSK-IMPACT test
Genes (75): ABRAXAS1 ALK APC ATM BAP1 BARD1 BLM BMPR1A BRCA1 BRCA2 BRIP1 CDH1 CDK4 CDKN2A CHEK2 DICER1 EGFR EPCAM FH FLCN GATA2 HRAS KIT KRAS MAX MEN1 MET MITF MLH1 MRE11 MSH2 MSH6 MUTYH NBN NF1 NF2 NRAS PALB2 PAX5 PDGFRA PHOX2B PMS2 POLE PTCH1 PTEN RAD50 RAD51 RAD51B RAD51C RAD51D RB1 RECQL4 RET RTEL1 RUNX1 SDHA SDHAF2 SDHB SDHC SDHD SMAD3 SMAD4 SMARCA4 SMARCB1 STK11 SUFU TERT TGFBR1 TGFBR2 TMEM127 TP53 TSC1 TSC2 VHL WT1

Column: 13073_2022_1101_MOESM3_ESM.xlsx-Sheet1-Table_S3_Genes_tested_on_MSK-IMPACT_grouped_based_on_their_penetrance_and_inheritance_type
Caption: Genes were grouped based on their penetrance and inheritance type (Additional file **3**)  Additional file 3: Table S3. Genes tested on MSK-IMPACT grouped based on their penetrance and inheritance type
Genes (86): ABRAXAS1 ALK APC ATM BAP1 BARD1 BLM BMPR1A BRCA1 BRCA2 BRIP1 CDC73 CDH1 CDK4 CDKN2A CEBPA CHEK2 DICER1 EGFR EPCAM ERBB2 ERCC3 ETV6 FANCA FANCC FH FLCN GATA2 HOXB13 HRAS KIT KRAS MAX MEN1 MET MLH1 MRE11 MSH2 MSH3 MSH6 MUTYH NBN NF1 NF2 NRAS NTHL1 PALB2 PAX5 PDGFRA PHOX2B PMS2 POLD1 POLE PTCH1 PTEN RAD50 RAD51 RAD51B RAD51C RAD51D RB1 RECQL RECQL4 RET RTEL1 RUNX1 SDHA SDHAF2 SDHB SDHC SDHD SMAD3 SMAD4 SMARCA4 SMARCB1 STK11 SUFU TERT TGFBR1 TGFBR2 TMEM127 TP53 TSC1 TSC2 VHL WT1

Column: 13073_2022_Article_1101.nxml--Additional_high-penetrance_gene_identified
Caption: variant in a high-penetrance gene that is not associated with their cancer type (Table **1**)  Additional high-penetrance P/LP variants identified via eGT in genes not associated with the patient’s cancer typeCHEK2FANCCAPC p.Ile1307LysMUTYH, FH p.Lys477dupMUTYHBRCA2BRCA1CHEK2, ERCC3MITFMLH1PMS2
Genes (24): BAP1 BRCA1 BRCA2 CDH1 CDKN2A DICER1 ETV6 FH FLCN MLH1 MSH6 NF1 PALB2 PMS2 PTCH1 RB1 RET SDHAF2 SDHB SDHC STK11 TP53 TSC1 VHL

Column: 13073_2022_Article_1101.nxml--Other_genes_identified_in_eGT
Genes (8): BRCA1 BRCA2 CHEK2 FANCC MITF MLH1 MUTYH PMS2
